Source: Rummagene, which extracts columns of genes from supplementary tables. Genes are given as human symbols even where the study used another organism, and not in the table's order.

Genes (14): COP1, HUWE1, RCHY1, RING1, RNF2, STUB1, TOPORS, TRIM24, TRIM25, TRIM28, TRIM32, TRIM59, UBE3A, UBE4B
Column: cancers-13-00745.nxml--E3
Caption: that several E3s that control p53 activity are involved in the modulation of tumorigenesis (**Table 4**)  E3s with altered expression in cancerMdm2COP1PIRH2RNF1RNF2TOPORSTRIM24TRIM25TRIM28TRIM32TRIM59UBE3AUBE4BCHIPARF-BP1

Paper: PMC7916862
